Gene lists read by software from the paper's tables and supplementary files (Rummagene). Names were converted to human gene symbols, whatever the organism studied; row order is not kept.

Genes (13): CPT1B IL4I1 FASN MID1IP1 ADH4 TECR EPHX1 PRDX6 ACOT13 METAP1 PTGIS ACLY NUDT19
Column: Table_1.xlsx-Sheet1-Approved_symbol
Caption: and METAP1 using LASSO regression and multivariate Cox regression ( Figures 1D, E and **Table S1**)  Click here for additional data file

Paper: PMC8982515
